Paper: PMC12607690
Source: Rummagene, which extracts columns of genes from supplementary tables. Genes are given as human symbols even where the study used another organism, and not in the table's order.

Column: ijms-26-10372.nxml-Table_1-Gene_Name
Genes (6): AIM2 PARP9 IRF7 HLA-C MX1 OAS1
